Paper: PMC9993684
Gene lists read by software from the paper's tables and supplementary files (Rummagene). Names were converted to human gene symbols, whatever the organism studied; row order is not kept.

Column: 40575_2023_124_MOESM2_ESM.xls-Sheet0-Supplementary_Table_2_Gene_ontology_terms_gathered_for_each_putative_candidate_gene_match_produced_by_batch_query_for_GO_terms_in_MGI
Caption: cell cycle signaling, response to radiation, calcium ion binding, and immune function (Supplementary Table **2**)  Additional file 2: Supplementary table 2
Genes (162): ABCB1, ABCB4, AGBL1, AKT3, ANKRD37, APLNR, ARHGAP5, ARHGEF11, ARK2C, ASB8, ASCC1, ASTN2, ATP8B1, BAIAP2L2, BBIP1, BBS9, C8orf34, C9orf72, CACNA1E, CAMK1D, CD81, CEP192, CFAP77, CFAP96, CNTNAP2, COLQ, CROT, CRP, CSMD1, CTNNA3, DACH1, DCDC2C, DENND2B, DENND5A, DHPS, DHX36, DLGAP1, DPYSL5, DSCAM, EAF1, ENOX1, ETV5, EXOC2, EXOC4, EXT1, EXT2, FAAH, FAM184B, FAM91A1, FDFT1, FMNL2, FREM2, FUT4, FYCO1, GALNTL6, GRAMD1A, HASPIN, HECTD1, HESX1, HIBADH, HYCC1, IFT43, INPP5D, ITGAE, KALRN, KANSL1L, KCNIP4, KCNK10, KCNK13, KCNQ1, KIF13B, KIF5C, KIT, KLF12, KRT76, KRTAP19-1, KRTAP23-1, LHPP, LOXHD1, LPP, LRP2BP, LRRC1, LRRK1, LRRTM4, LYPD6, MAN2B1, MAP2, MAP3K20, MAS1, MCC, MDGA2, MPZL3, MSRA, NAALADL2, NAPG, NAV2, NOS1AP, NPAS3, NPAT, NRG1, NRXN3, NSMCE2, NXPH1, OAS1, OR10J1, OR10J4, OR51I1, PARD3B, PCDH9, PDE1C, PDE8A, PFKM, PGC, PHF21B, PLCE1, PLD1, PLEKHA3, PLPP4, PPA1, PPARGC1A, PRDM16, RASGRP3, RFTN2, RGS22, RGS6, RNASET2, RPS3A, RTF1, SARDH, SAXO1, SEMA6D, SEZ6L, SGPL1, SHOC2, SLC14A2, SLC1A7, SLC26A5, SLC7A14, SLCO3A1, SORCS2, SOX5, SPTBN5, STPG2, SYT10, TAFA1, TAFA4, TFEB, TSSC4, TTN, UFSP2, VEGFC, VPS13B, VPS18, VWF, WDPCP, WDR83, XRCC4, ZBTB20, ZFHX3, ZHX2, ZNF30, ZNF536
